Gene lists read by software from the paper's tables and supplementary files (Rummagene). Names were converted to human gene symbols, whatever the organism studied; row order is not kept.

Genes (13): ACTB, FLNB, LRPPRC, NCKAP1, NDUFA11, NDUFS1, NUBPL, OXSM, PRDX1, RPN1, SLC3A2, SLC7A11, TLN1
Column: aging-16-205911-s001.pdf-1-NCKAP1

Genes (11): FLNA, GYS1, LRPPRC, NCKAP1, NDUFA11, NDUFS1, NUBPL, RPN1, SLC3A2, SLC7A11, TLN1
Column: aging-16-205911-s001.pdf-2-NDUFA11

Paper: PMC11210254
